Paper: PMC4410004
Source: Rummagene, which extracts columns of genes from supplementary tables. Genes are given as human symbols even where the study used another organism, and not in the table's order.

Column: 12859_2015_555_MOESM4_ESM.xlsx-BLCA-Gene
Genes (5): FGFR3, ARID1A, KMT2D, KDM6A, TP53

Column: 12859_2015_555_MOESM4_ESM.xlsx-BRCA-Gene
Genes (48): PTEN, PABPC3, RUNX1, ERBB2, ZFP36L1, KRAS, RB1, KRTAP4-5, GATA3, AOAH, TBX3, SPEN, POLR2J3, MED23, TP53, SETD2, GNRH2, SF3B1, PKD1L2, RBMX, CTCF, RBM5, JTB, DNMT3A, LURAP1L, POLR2B, FGFR2, RIMBP3C, HNF1A, ATM, KDM6A, TBL1XR1, MEF2A, PIK3CA, MAP2K4, AK9, KMT2C, CDKN1B, MEN1, NF1, MAPRE3, MAP3K1, ARID1A, BRCA1, CDH1, NCOR1, AKT1, DUSP16

Column: 12859_2015_555_MOESM4_ESM.xlsx-COAD-Gene
Genes (337): YY1AP1, TM9SF3, ANKRD12, MVK, KCTD3, SYNE1, SPCS1, IRF1, YLPM1, LYG1, JPH4, ZC3H13, ASXL1, DDX17, BRAF, MSH2, CRTC1, BCOR, PDE3A, IL2RG, RBMX, SMAD2, GNAS, TSEN15, ATP6V1H, BCL9, CCDC9, UNC13C, CNTLN, WASHC4, RBP1, BRSK1, CSTF3, GRIK2, ATP2A1, CHD3, ZNF878, UBE3A, B3GNT6, SMAD4, SHPRH, ACVR2A, ACVR1B, C10orf95, TCHH, ZFYVE16, CLDN5, BCL9L, SPMIP3, STAG1, RAPH1, CD58, LMAN1, EFNB3, USP28, CCDC66, XYLT2, PRRT2, U2SURP, RAB40C, NRAS, PGR, ZNF717, ZNF280D, ATAD5, HNRNPA2B1, FLNB, RIMBP3C, ATAD2, THAP8, KISS1, HNRNPDL, ITGA10, B2M, USP7, SULF1, MRTFB, TCERG1, KMT2C, PBRM1, KMT2E, ANK3, AKT1, PIGZ, ERCC2, SCLT1, COL6A5, MGA, GNG12, ASH1L, DMD, KIFAP3, ELAPOR2, UBR5, PROSER3, ZDHHC8, PHACTR2, TMPO, ARID1A, RAPGEF6, RBM27, RNF128, FASTKD3, WDTC1, ZMYM2, VPS33A, CETN3, SLC16A1, AFDN, DSTN, ELF3, TNFSF13B, SLC9C1, LUZP1, KIF2A, MLH1, AHI1, LMTK3, TTC3, ERBB2, MBD6, HCFC1R1, GPHN, GLI1, MCF2, CHLSN, BRWD1, SCAF11, KIAA0040, ZMYM5, CDK12, ATM, SHC1, ARID2, CWF19L2, GRP, TBC1D32, LRRIQ1, APC, SBK2, ESCO1, BAIAP2L1, SCNN1A, LRCH2, HMX3, KCTD20, LARP4B, KRTAP4-5, ZNF649, ZNF721, FETUB, MMS22L, SMARCD2, MYOCD, BAG4, RAB42, TOX4, C17orf100, KRTAP4-3, CRYGA, GPR22, BICRA, TCP10L, CAMTA2, CIMAP1D, HNRNPL, VWA8, ZFP36L2, CRELD2, PLAGL2, NPW, WDR87, COL11A1, ORAI1, TGIF1, SACS, IFNGR1, SREK1IP1, NELL2, BLM, GLTPD2, PREPL, ROCK1, TOP2B, SPZ1, FAM151A, REV3L, OLAH, SRFBP1, FLCN, BAX, PTCH1, ABCA5, MRI1, GOLGB1, PA2G4, MIDEAS, FXR2, RGL2, IDH1, NOD2, TCF7L2, BAZ1A, SERPINB1, CDKN1B, KMT2A, SRSF9, EPS8, BCORL1, USP35, YTHDC2, RAB6B, RBL1, MTX1, ATXN1, BMPR2, SOX9, C17orf58, PNPLA5, ZC3H18, RFX5, ITGAV, RBM44, SCAF4, SVIL, TRAPPC8, ZFTRAF1, CSMD3, NIPBL, ZFYVE19, CIC, CBX3, CEP290, ROBO2, EIF4G3, NPAT, RGS22, SYCE1L, FBXO38, TEAD2, YIF1A, DGKB, KIF21A, KMT2D, LRRK2, ZNF14, STAU2, FHOD3, C6orf89, PLEKHA6, CYP51A1, LUC7L2, GTPBP8, ALG12, TBC1D5, SPHK1, DNAI4, TP53, BRCA2, ASPDH, FBXW7, KMT2B, AKAP9, SMTN, ASPM, HNF1A, LRRC24, INO80E, LRRCC1, RTN4, ERICH6B, OSTM1, PIK3CA, MLH3, PDE10A, ATP13A3, BRD3, SETD1B, DYNC2H1, HOMEZ, FBXO34, SLC44A4, CDH10, TMPRSS13, TNRC6B, WBP1, KIAA0825, AXIN2, MAP7D1, VPS13C, LRTM3, PSME4, CCDC9B, HACD1, ZNF233, RPGRIP1L, TRAPPC5, SPEF2, KNL1, CTNNB1, PIK3R1, C1QTNF5, RNF43, CFAP210, MTDH, OPRD1, FEZ2, SRCAP, CASP8, UPF3A, BPIFB4, PNISR, RNF222, ETNK2, ZMYM1, NF1, PTEN, TTN, CHD8, HMG20A, FAM174B, TFEC, CEP162, CASP5, ANO10, ABCB4, KLF1, KRAS, CCDC178, RPL22, NBEA, BRD8, UBQLN2, EPOP, SSBP2, LURAP1L, AMER1

Column: 12859_2015_555_MOESM4_ESM.xlsx-GBM-Gene
Genes (15): TP53, ZNF844, ATRX, PARG, CHD8, NF1, PIK3CA, PTEN, BRAF, STAG2, RB1, PIK3R1, IDH1, RPL5, EGFR

Column: 12859_2015_555_MOESM4_ESM.xlsx-HNSC-Gene
Genes (35): CSNK2A1, NOTCH1, FBXW7, KDM6A, CDKN2A, TGFBR2, CASP5, LURAP1L, EPHA2, CASP8, RB1, PIK3CA, NECAB1, ZNF844, HRAS, NOTCH2, NFE2L2, DOCK11, ASXL1, CDKL2, RASA1, PSIP1, NSD1, KMT2D, RPSA2, CTCF, ARID2, KMT2C, TP53, AJUBA, KMT2B, HLA-A, FAT1, B2M, KANSL1

Column: 12859_2015_555_MOESM4_ESM.xlsx-LUSC-Gene
Genes (14): PTEN, FGFR3, HRAS, KMT2D, RASA1, FAT1, CDKN2A, CSMD3, RB1, KDM6A, TP53, NFE2L2, PIK3CA, NF1

Column: 12859_2015_555_MOESM4_ESM.xlsx-READ-Gene
Genes (25): KRAS, TMPRSS13, ADM2, FEZ2, MTX1, LURAP1L, ERICH6B, RNMT, SBK2, RNF222, KLF1, ZFP36L2, HACD1, B2M, FAM241A, KRTAP4-3, APC, AMER1, TP53, KRTAP4-5, ETNK2, FBXW7, NRAS, PIK3CA, SOX9

Column: 12859_2015_555_MOESM4_ESM.xlsx-UCEC-Gene
Genes (306): RGPD3, ARFGEF1, SGO2, CEP112, OR6C75, SMAP1, WDR87, HLA-DRB1, NCKAP5L, INPP4A, BLTP3B, MCF2, HNF1B, SMC4, DNAH12, CFAP44, SCAF4, INO80E, UTP25, RALGAPB, CCDC88A, CR2, GCC2, FLG, OR4M2, RABGAP1, NFE2L2, DNAH14, ATF7IP, RPGR, GAGE2A, FOXA2, SETD1B, JAK1, MGA, DDX27, GBP7, MSH2, XPOT, CCDC181, MINAR1, ASXL1, NSD1, VPS13C, XPR1, SEC31A, METTL14, AP1S1, DPAGT1, ARID5B, MED13, TAF1B, ADD3, PSME4, CPEB2, ZNF292, EPHA2, PRRG1, BMF, CNOT3, TDRD1, MLH3, AGBL3, ZNF675, ARID1A, PPFIA2, C6orf89, SECISBP2L, ZMYM4, BRWD3, ERICH6B, RXFP2, PRH2, RDX, TAF15, MROH2B, R3HDM1, NRIP1, TLE1, CEP290, TSC1, SETDB1, ABL2, SPATA31G1, AMOT, PTEN, CPLANE1, PPFIA1, CACUL1, ATM, ARNT, RAE1, CHD3, KMT2C, ZNF106, PUS7, PLA2G4E, MAP7D1, ZFP36L2, MBD6, KRAS, NAALADL2, DDX60L, CTCF, SLC4A1AP, REV3L, FAT1, CPED1, FAF1, TVP23A, CCDC15, ACBD3, HNRNPC, MAX, CSPP1, SMC3, KDM6A, KANSL1L, PRRC2C, EXOSC9, RBM27, DHX9, FGF13, DSTN, CTNNB1, IL6ST, SOS1, SYCP2, KLF3, ICE1, USP26, USP9X, INPPL1, FAHD2A, SLC3A2, PHF20L1, C1QTNF5, DDX47, HCFC2, FHAD1, KBTBD6, MAP7D3, RNF111, LIMCH1, IFIH1, FLG2, EIF2A, NAA15, TTC14, ADAM9, CBX5, CTNNA3, CHD9, FBXW7, ADAMTSL1, UBAP2, ARHGAP30, CCAR1, SULT6B1, ITGA10, LRTM3, DAZAP1, FAM151A, RECK, CAMSAP2, NIPA2, ADGB, JAG1, TP53, CNKSR2, OVGP1, RB1, LMAN1, DNAJC11, TET2, SCLT1, AKT1, MTF2, FUBP1, PLEKHA5, AKAP13, ASPM, AKAP7, CIC, PDZD2, ZNF878, UBR5, PUM3, CALD1, PCLO, ARID4B, EP300, TAF1, SREK1IP1, NKTR, ROBO1, KCNA4, MKI67, CWF19L2, BMS1, NKAPD1, MTMR11, VPS11, SENP6, NIPBL, RNF43, LUZP1, ARID1B, TCF7, TOP2A, ZC3H13, ANK3, THOC1, ACVR2A, GOT1L1, PIK3CA, ARHGAP35, DYNC1I2, PIP4P2, NF1, MRE11, LCE2A, TRUB1, TCERG1, FETUB, TPR, FGFR2, TCEAL5, C14orf39, PIK3R1, IL2RG, ZNF609, RBBP6, MIA2, DNAH7, ESRP1, OTUD7B, RSBN1L, ARL14EP, C6, ADAM23, CEP295, ROCK1, LUZP4, ABCA6, EBPL, LIG3, NRAS, EVI2B, CENPC, MIDEAS, TTF1, NEXMIF, ANKRD26, WIPF2, BRCA2, RBM43, ZNF449, NUGGC, TTN, SPATA31D1, TOMM70, BCL9, TAB2, CNTLN, DCDC2, TTK, ZMYM2, ANTXR2, MS4A13, RBM6, SSH2, UPF3B, LARP7, RASA1, SYCP1, F8, COL12A1, WDR55, ROBO2, FOXP4, TRIP12, APC, RPL22, MACF1, RSF1, ITSN2, TRMT10C, PPP2R1A, XYLT2, LARP4B, KMT2D, ADAD1, DYRK1A, MRPS31, TRIM48, MAP3K1, CASD1, ZFHX3, ATRX, SPAG17, PIK3C2B, PDS5B, DDX17, CCDC73, FBN2

Column: 12859_2015_555_MOESM3_ESM.xlsx-Genes-Gene; 12859_2015_555_MOESM3_ESM.xlsx-Mutation_positions-Gene
Genes (727): FAM185A, ABCB1, NBPF11, IQCF6, DDX17, C17orf58, PTH2, PHLDB2, CCND1, KCTD18, FBXO47, OPRD1, ARL6IP4, PRB1, RAC1, JAK1, ZNF502, NIPBL, CREG2, ADM2, KRTAP4-1, SMAD4, VHL, LURAP1L, MANSC4, CFAP97D1, SF1, NFE2L2, RGS7, ZXDB, CLDND1, RNF175, KRTAP4-5, STAT3, U2AF1, RFX3, ZNF479, C2CD4B, ATG4A, TRAT1, BUB3, EIF5A, DDX4, NAP1L1, HMGA2, BEND5, EGFR, STRN3, ID3, KRTAP10-1, ABI3BP, DFFA, NKX1-1, NKX3-1, CFAP54, PGBDF, GOLGA8R, KLF4, SLC39A7, DNAJC5, SCN7A, SPDYE1, AMPD1, RIDA, RTN3, DTNA, PRR33, ERCC2, YIPF4, ADAMTS20, CEP126, RNF103, PABIR3, MEAF6, SDCBP2, CALD1, CEP41, POLR2J3, ZNF776, TMEM212, PCLO, ST18, RFPL3, LCE4A, KIT, FAM174B, IQCF5, UQCC3, PTPRD, IDH1, TRMT44, SRSF2, RPL14, ATP5PF, FGFR3, CAPS2, CCDC88A, RIMS2, KRTAP4-9, POLE, LUC7L3, DDX23, GPX5, STAG1, BBS5, TXNRD1, CSNK1E, RBP1, SCRN3, UPK3BL1, ERVMER34-1, RPS10, BZW1, GPX1, THSD7B, FCRLA, MCMDC2, ARL17B, M6PR, FGFR2, GK2, ABCA5, BSPH1, ENSA, METTL21A, ZNF678, ZNF844, TMA16, KLF5, THAP8, ALK, PRAMEF8, CCDC66, ZNF117, JAK2, MSRB3, ANKRD62, ZNF185, PYY, KPNA7, SKA2, DCUN1D4, ZNF716, OXCT2, SAAL1, RUNX1, AKAP9, MAPK9, TMPRSS13, SPHK1, RFX8, METTL2A, SMARCB1, FAM227A, PRB4, NPM1, FOXL2, CAGE1, ZNF787, TCAIM, KIF6, ZNF75A, C11orf68, PSMG4, PDE4D, NUTM2A, H3C2, DDHD1, RUNX1T1, TPTE, CEP20, HSD17B1, CBFB, SLC6A15, MT-ND3, KCNJ5, SF3B1, POT1, KIAA0040, GOLGA6L2, TP53INP2, NFATC3, SMAD3, CT45A5, ZMYM5, NOPCHAP1, ZNF649, SOS2, ZFP69B, SETD2, ASAH1, MPL, ZNF799, AGK, KEAP1, CACNB2, ZBED5, NBPF19, AK9, NEURL3, JAK3, ZNF208, PGM5, VPS13A, LTK, EZHIP, PPM1B, ATXN1, MBOAT2, MITD1, TAF1, KRTAP1-5, POLR3B, RNF223, DEFB114, GEN1, BRCA2, DNMT3A, BRD8, CYLC1, IL36B, CCNB3, POLE4, CFAP206, ASPDH, MTDH, RHOA, ZNF732, LDHA, KBTBD6, SLC4A10, ABL1, MCM8, ANKRD30BL, TMT1B, GABARAPL1, APOBEC3H, C6orf62, ZNF559, DMD, ERICH6B, VPS29, FLT3, ADGRL4, EPOP, MCCC2, SCYL3, TDP2, PIGY, ZNF573, COX6C, FBXW10, GOLGA8N, ZNF112, LUC7L2, MTX1, CCDC190, SBK2, BEX5, KLHL5, ADH6, HRCT1, NUTM2D, SIGLEC16, KRTAP5-2, NPIPA1, SOS1, CSNK1A1, CNBD1, STK11, PIK3R1, FAM91A1, RRM2B, CSTF3, DCT, MNS1, FAM47E, RGPD8, S100A7, AREG, RYBP, CCL4L1, CEP112, ORAI1, PDGFRA, NANOS1, IAPP, SLC17A3, RHEB, NFU1, EEF1AKMT2, ELOC, MCF2, MUC7, KLF1, AMOT, ADAM29, LEO1, TRIM63, POTED, SACS, CNIH4, PPP1R9A, CD79B, NSUN7, GFY, F2RL2, SUCO, AVL9, KIF2A, TCF12, MAN1A1, UPF3B, MAX, ZNF620, MED13, CREBBP, CCDC177, PRRX1, CCDC15, TSPYL1, BOLL, RIC8A, DEFB132, IFI27, KATNBL1, SOWAHA, GOLGA8Q, BRAF, CLSPN, MBLAC1, ZNF419, EP300, ZNF706, PCDH11Y, CENPV, ETNK2, CNTNAP3B, CCDC9, EYA4, NEK5, KLHL27, RALY, TSHR, FAM86B2, DEFB107B, MBD3L2, MBNL2, SETBP1, LRCH2, VWA3A, MADCAM1, TRAPPC5, RPSA2, KIF3A, THAP2, JMJD1C, TCHH, ATM, TPRKB, MCOLN3, KDELR1, DPP7, FAM236A, EZH2, L2HGDH, PWWP3B, CASP5, TMEM185B, SPINT3, SRSF5, GAGE2A, UBE4A, C16orf95, UTY, CRISPLD1, GNAS, DCP1B, CRABP2, C9orf57, COQ10A, ZNF711, C14orf119, TPTE2, MTOR, MED12, PDE6D, RPTN, GCSAML, RPL37, VEGFB, USP3, COL21A1, KMT2C, CBL, MAP3K1, PRKCI, PDCD5, PPP1R12B, KIF16B, BAZ2A, ZNF836, RP1, TRIM49C, RPGR, FAM221B, SMARCA4, MAP3K4, RAD21L1, THAP3, PET117, SMCO3, RAF1, CASP8, CCNYL1, ACVR1B, GOLGA8A, TEKTIP1, CCDC81, LRRK2, TTN, CSNK2A1, MUC4, PCCA, GADL1, SET, AGR3, ATRX, COL5A2, ZNF605, ARHGEF38, MATCAP2, OR2T29, ERBB2, DLD, FAM25G, METTL14, NBPF12, PAX5, NRAS, KRAS, CNDP1, HRAS, CEP128, PVRIG, SPCS1, G3BP2, NFIA, ERBB3, RAPGEF6, RNF180, WHR1, BNIPL, STXBP6, LUC7L, ESCO1, MBD3L3, MAP2K1, LUM, RIMBP3C, ZNF583, IL6ST, CBARP, CTAGE9, RPS27, ATP5MGL, NOTCH2, MORC4, TTK, PIP4K2A, TTC22, CLEC7A, MAP1LC3B, PBK, AHCYL2, MARK2, GNAQ, DDX3X, PCYT1B, PBRM1, CSTB, MAGEB2, MYOM1, LACRT, TAF2, SPANXA2, OXSM, MAGI1, TET2, LEF1, UNC13B, HNF1A, IDH2, SUMF1, CTNNB1, EBPL, GNA11, FDXR, PRH2, RSBN1L, ACRV1, KRTAP4-3, KLK2, DNAJC24, ZNF91, APLF, GPAT2, GLTPD2, ZNF780A, ZNF841, H3-3A, SGIP1, KNSTRN, SMO, LRRC24, PAM, EIF2AK3, KIF5B, MPP4, KHDC4, EVI2B, CENPN, SERF1B, CSMD3, ZMAT3, MZB1, PIK3CA, TSEN15, F2RL3, C21orf58, SRGN, ZNF878, STARD3NL, CEBPA, ZNF860, OR2M3, LENG9, REST, SHOC1, PDE1A, AGFG1, HAUS1, KRTAP4-7, HOMEZ, ADAM23, TRAF7, LSR, NRG3, ATPSCKMT, LIPI, CIMAP3, CLK4, RPS11, NPW, WT1, TBK1, ZNF564, PIAS2, UNC119, ANKRD31, RGPD3, FAM110D, FAM241A, CST5, TTLL11, FAM133B, LCE2D, FBXO45, KCNE5, C10orf95, EFHB, DTD2, RBIS, MAP2K4, TOPAZ1, NPIPB15, PRMT8, ART5, B2M, TMED7, METTL15, AKT1, BMPR1A, VPS13C, RRAD, GDAP2, CLDN24, ZNF721, DSC2, TP53, SLK, HDX, PABPC4, GRIA3, NUP98, DST, ATG5, UBE2U, CHD4, CT47A2, SPOP, ZNF705B, TAOK3, SETDB1, TMEM238, GOLGA8B, CFAP251, CCDC85A, SZRD1, GOLGA8H, GSTM2, ACSL3, ARL8B, MYO9A, MUCL3, RNF222, DQX1, PPP2R1A, LRRD1, RNMT, KRTAP4-2, NR2F2, RFK, DNAJB5, ZMYM2, PTEN, SLC35E2B, VSTM5, NOTCH1, KRTAP20-1, TUSC3, CXCL8, COA7, RNF217, ZNF611, DEFB130A, CUL4B, SYCE1L, ASCC3, ZNF280B, MEF2A, SH3YL1, ARMCX4, PARG, RET, RINL, AP1S2, EIF3D, PET100, GABPB1, CHMP1B, GPATCH2L, DCTN2, CSDE1, FEZ2, NGLY1, RHPN2, SLFN12L, CPSF6, PSIP1, IRAK4, RPS6KA5, ARHGEF39, ZNF98, EYS, BTBD19, THAP5, GAMT, C1orf122, DDX5, AADACL2, RPS29, ANKRD40, PYHIN1, DEFB105B, ALPK2, PERM1, PKN2, ZNG1E, RGS22, MYRFL, HHIP, PRB3, ELAPOR2, DACH2, MET, XPO1, RBM11, HACD1, MAGOH, LCE1F, PPP1R42, TBC1D30, SNX13, HIF1A, PTPN11, FBXW7, SCAI, USP17L10, SYNE1, CCDC47, G6PC2, MYD88, CENPH, C19orf33, NEXN, BEX1, PCDH12, GRP, TBC1D26, NXPE1, PCBP1, TRIM48, GSG1, MTHFR, PPP6C, KISS1, NFXL1, MTX3, ZCCHC17, SCO2, SHISA7, LIFR, CRIPT, PRSS48, CDKN2A, AKR1C4
